Paper: PMC11490921
Gene lists read by software from the paper's tables and supplementary files (Rummagene). Names were converted to human gene symbols, whatever the organism studied; row order is not kept.

Column: mmc1.docx-1-Gene
Genes (15): ANKS6 COL4A3 HNF1B PKHD1 PKD2 VHL PKD1 TSC2 TSC1 LRP5 ALG8 COL4A5 DNAJB11 GANAB DZIP1L

Column: mmc1.docx-5-Gene; mmc1.docx-6-Gene
Genes (12): PKHD1 ANKS6 PKD2 LRP5 COL4A5 COL4A3 ALG8 PKD1 TSC2 TSC1 HNF1B DZIP1L
